Paper: PMC12081638
Source: Rummagene, which extracts columns of genes from supplementary tables. Genes are given as human symbols even where the study used another organism, and not in the table's order.

Column: 41416_2025_2989_MOESM2_ESM.xlsx-s3_wb_antibodies-Protein
Genes (5): G6PD, GAPDH, GCLC, GPX2, TXNRD1
